Source: Rummagene, which extracts columns of genes from supplementary tables. Genes are given as human symbols even where the study used another organism, and not in the table's order.

Genes (10): CYP2C9 CYP3A4 GABRA1 GABRB2 GABRG2 GLRA1 MAOA NOS2 PLA2G2A SLC6A2
Column: Table_1.XLS-DRUGBANK_Cognitive_Dysfunction-Unnamed_8
Caption: targets for CI/cognitive dysfunction. Ultimately, a total of 7,984 recognized CI-associated genes were explored (**Supplementary Table 1**)  Click here for additional data file

Genes (28): ADORA1 ADRA1A APP BCHE CHRM1 CHRM5 CHRNA7 DAO DNAH8 DRD1 GABRA5 HRH3 HRH4 HTR1A HTR4 HTR6 KCNQ3 MAOB MAPT NGFR PDE1B PDE4A PDE4B PDE4D PREP SIGMAR1 TRHR TSPO
Column: Table_1.XLS-TTD_Cognitive_impairment-SYMBOL
Caption: targets for CI/cognitive dysfunction. Ultimately, a total of 7,984 recognized CI-associated genes were explored (**Supplementary Table 1**)  Click here for additional data file

Genes (92): ABL1 ACHE ADORA2A ADORA3 ADRA2B ADRA2C AGPAT2 ALOX5AP AOC3 ATR AURKA AURKB BCAT2 BCHE CBFB CDC42 CDK2 CDK4 CDK8 CDK9 CHEK1 CHEK2 CHRM1 CHRM4 CNR2 CSF1R CYP11B1 CYP11B2 CYP19A1 CYP2D6 DHFR DRD3 DRD4 F3 GRIA1 GRK2 GRK3 GRK5 GRM5 HPGD HSD17B1 HTR2B HTR3A ICAM1 IKBKB IMPDH2 JAK2 KIT LCK LRRK2 MAOB MAP4K4 MAPK10 MAPK14 MAPKAPK2 MET MKNK1 NPY5R NR3C2 NTRK1 PARP10 PARP2 PGR PIK3CB PIK3CD PIK3CG PIM1 PIM2 PLK1 PNMT PRF1 PRKACA PTGES PTGS2 PTPN1 QPCT RAC1 ROCK1 ROCK2 RPS27 RPS6KB1 SCD SELE SIGMAR1 SIRT2 SLC1A3 SRC TBXAS1 TGM2 TRPM8 TYMS XBP1
Column: Table_2.XLS-SwissTargetPrediction-Unnamed_1
Caption: predicted targets from GeneCards, SwissTargetPrediction, and PharmMapper. Finally, 470 targets for BBR were obtained (**Supplementary Table 2**)  Click here for additional data file

Genes (272): ABCA1 ABCB1 ABCC1 ABCC8 ABCG2 ACHE ACTB ACTL6A ACVR1 ADA ADRA2B AEBP1 AHR AKR1A1 AKR1B1 AKT1 ANGPTL2 ANKK1 ANXA5 APP AR ARID1A ARID1B ATF3 ATF6 ATIC ATP2A2 BACE1 BAX BCAP31 BCHE BCL2 BCL2L1 BCL2L2 BGLAP BID BIRC2 BIRC3 BIRC5 BSG CACNA1C CAMKK2 CASP1 CASP3 CASP4 CASP8 CASP9 CAT CBL CCL19 CCL2 CCNB1 CCND1 CD2 CD4 CD44 CD69 CD9 CDC42 CDK1 CDK2 CDK4 CDK6 CDKN1A CDKN2B CFLAR CHEK2 CHRM3 CHUK CLIP2 COX5A CRHR1 CSN1S1 CTNNB1 CXCL12 CXCL8 CYB5A CYBB CYCS CYP1A1 CYP1A2 CYP2A6 CYP2D6 CYP3A4 DAXX DDIT3 DHFR DICER1 DNASE1 DPP4 DRD1 DRD3 DUX4 EGFR EGR1 ENDOG EP300 EXOC7 EZR F2 F3 FAS FASN FBN1 FFAR1 FKBP1B FN1 FOS FOXO3 GADD45A GATA2 GATA3 GCK GCKR GDF15 GLI2 GLUD1 GRIN2B GSK3B HDAC1 HDC HIF1A HIF3A HNF1A HNF4A HNRNPD HSF1 HSF2 HSP90AA1 HSPA5 HSPG2 HTR3A HTR4 HTR6 HTR7 HYOU1 ID1 IFNA2 IKBKB IL1B IL2RA IL6 INS INSR IRS1 ITGAL JUN KCNH2 KCNH6 KCNJ11 KCNQ1 KDR KHSRP KIT KITLG LDHA LDLR LEP LIPE LPL LSR MAP3K5 MAPK1 MAPK10 MAPK14 MAPK8 MAPT MCL1 MDH2 MDM2 MMP1 MMP2 MMP9 MSR1 MT-CO2 MTOR MYC NDUFS4 NDUFS6 NFE2L2 NFKB1 NFKBIA NME1 NOS2 NOS3 NPY NQO1 NR1H3 NR3C1 NTS OLR1 P2RX7 PARP1 PCSK9 PDCD4 PHF10 PIK3C3 PIK3CA PKD1 PLAU PLCB1 PLCB3 PLCB4 PLCG1 PLIN2 PPARG PPIF PREP PRKAA1 PRKAA2 PRKAB1 PRKCD PTEN PTGS2 PTPA PTPN1 PTPRC RAC1 RAD51 RAD52 RELA ROR2 RUNX2 RXRA SARM1 SAT1 SCN5A SENP8 SETD7 SIRT1 SIRT3 SLC22A1 SLC22A2 SLC2A1 SLC2A4 SLC6A4 SMAD1 SMAD6 SMARCA2 SMARCA4 SMARCB1 SMARCC1 SMARCC2 SMARCD1 SMARCD3 SMARCE1 SMURF1 SOCS1 SOD1 SPP1 SRC SREBF1 STAT3 STK11 TAS2R38 TERT TGFB1 TH TIMP2 TLR4 TNF TNFRSF10B TOP1 TP53 TYMS UCP2 VCAM1 VEGFA WEE1 XAF1 XDH XIAP
Column: Table_2.XLS-GeneCards-Gene_Symbol
Caption: predicted targets from GeneCards, SwissTargetPrediction, and PharmMapper. Finally, 470 targets for BBR were obtained (**Supplementary Table 2**)  Click here for additional data file

Genes (216): ABL1 ABO ACADM ADAM17 ADAM33 ADH1C ADH5 ADK AKR1B1 AKR1C1 AKR1C2 AKR1C3 ALB AMY2A ANXA5 APAF1 APOA2 AR ARL5A AURKA BACE1 BCAT2 BCHE BHMT BIRC7 BMP2 CA2 CASP1 CASP3 CASP7 CBS CCL5 CCNA2 CDK2 CDK6 CFD CHEK1 CMA1 CRABP2 CTNNA1 CTSB CTSF CTSG CTSK CTSS CYP19A1 CYP2C8 CYP2C9 DAPK1 DCK DCPS DHFR DHODH DOT1L DPEP1 DPP4 DTYMK DUSP6 DUT EGFR EIF4E ELANE EPHB4 EPHX2 ERBB4 ESR1 ESRRG F10 F2 FABP3 FABP4 FABP6 FABP7 FDPS FECH FGFR1 FGG FKBP1A FKBP1B FKBP3 FOLH1 GC GMPR GPI GSK3B GSR GSTA1 GSTA3 GSTM1 GSTM2 GSTP1 GSTT2B HADH HCK HDAC8 HINT1 HMGCR HMOX1 HNF4G HNMT HPRT1 HRAS HSD11B1 HSD17B1 HSP90AA1 HSPA8 IGF1 IGF1R IL2 INSR ITK JAK3 KAT2B KDR KIF11 LCK LCN2 LTA4H MAOB MAP2K1 MAPK10 MAPK14 MAPKAPK2 MET MME MMP12 MMP13 MMP2 MMP3 MMP8 MTAP MTHFD1 NMNAT1 NOS3 NQO1 NQO2 NR1H2 NR1H3 NR1H4 NR1I2 NR3C1 NR3C2 NT5M OAT OTC PAH PAPSS1 PCK1 PDE3B PDE4B PDE4D PDE5A PDK2 PDPK1 PGF PGR PIM1 PLA2G2A PNMT PPARD PPARG PPIA PPP1CC PPP5C PRKACA PRKCQ PROCR PTK2 PTPN1 PTPN11 PYGL RAB5A RAC1 RAP2A RARA RARB RARG RBP4 REN RFK RORA RXRA RXRB S100A9 SDS SEC14L2 SELE SERPINA1 SETD7 SHBG SOD2 SORD SPR SRC STAT1 STS SULT1E1 SULT2A1 SULT2B1 TAP1 TEK TGFBR1 TGM3 THRA THRB TPH1 TPSB2 TRAPPC3 TRDMT1 TTPA TTR TYMS UCK2 VDR XIAP ZAP70
Column: Table_2.XLS-PM-GENE_NAME
Caption: predicted targets from GeneCards, SwissTargetPrediction, and PharmMapper. Finally, 470 targets for BBR were obtained (**Supplementary Table 2**)  Click here for additional data file

Paper: PMC9895386
